Paper: PMC12215898
Gene lists read by software from the paper's tables and supplementary files (Rummagene). Names were converted to human gene symbols, whatever the organism studied; row order is not kept.

Column: 41598_2025_1472_MOESM2_ESM.xlsx-Sheet_1-Unnamed_1
Genes (397): ABAT ABCC5 ABHD4 ABL1 ACVR1B ADA AEN AK1 ALOX15B AMD1 ANKRA2 APAF1 APP ARID4A ATF3 ATF5 ATRX AURKA AURKB BAIAP2 BAK1 BARD1 BAX BCL3 BIRC5 BLCAP BMP2 BRCA2 BTG1 BTG2 BUB1 BUB3 CASP1 CASP8AP2 CBX1 CCNA2 CCNB2 CCND1 CCND2 CCND3 CCNF CCNG1 CCNK CCNT1 CCP110 CD81 CD82 CDC20 CDC25A CDC25B CDC27 CDC45 CDC6 CDC7 CDH13 CDK1 CDK4 CDK5R1 CDKN1A CDKN1B CDKN2A CDKN2AIP CDKN2B CDKN2C CDKN3 CEBPA CENPA CENPE CENPF CGRRF1 CHAF1A CHEK1 CHMP1A CKS1B CKS2 CLCA2 COQ8A CSRNP2 CTCF CTSD CTSF CUL1 CUL3 CUL4A CUL5 CYFIP2 DBF4 DCXR DDB2 DDIT3 DDIT4 DDX39A DEF6 DGKA DKC1 DMD DNTTIP2 DR1 DRAM1 DTYMK E2F1 E2F2 E2F3 E2F4 EFNA5 EGF EI24 ELP1 EPHA2 EPHX1 EPS8L2 ERCC5 ESPL1 EWSR1 EXO1 EZH2 F2R FAM162A FANCC FAS FBXO5 FBXW7 FDXR FGF13 FOS FOXN3 FOXO3 FUCA1 G3BP1 GADD45A GINS2 GLS2 GM2A GPX2 GSPT1 H1-2 H2AC25 H2AJ H2AX H2AZ1 H2AZ2 H2BC12 HBEGF HDAC3 HEXIM1 HIF1A HINT1 HIRA HMGA1 HMGB3 HMGN2 HMMR HMOX1 HNRNPD HNRNPU HOXC10 HRAS HSPA4L HSPA8 HUS1 IER3 IER5 IFI30 IL1A ILF3 INCENP INHBB IP6K2 IRAG2 IRAK1 ISCU ITGB4 JAG2 JPT1 JUN KATNA1 KIF11 KIF13B KIF15 KIF20B KIF22 KIF23 KIF2C KIF4A KIF5B KLF4 KLK8 KMT5A KNL1 KPNA2 KPNB1 KRT17 LBR LDHB LIF LIG3 LMNB1 MAD2L1 MAP3K20 MAPK14 MAPKAPK3 MARCKS MCM2 MCM3 MCM5 MCM6 MDM2 MEIS1 MEIS2 MKI67 MKNK2 MNAT1 MT2A MTF2 MXD1 MXD4 MYBL2 MYC NASP NDC80 NDRG1 NEK2 NHLH2 NINJ1 NOL8 NOLC1 NOTCH1 NOTCH2 NSD2 NUCLEOLIN NUDT15 NUMA1 NUP50 NUP98 NUPR1 NUSAP1 ODC1 ODF2 ORC5 ORC6 OSGIN1 PAFAH1B1 PBK PCNA PDGFA PDS5B PERP PHLDA3 PIDD1 PITPNC1 PLK1 PLK2 PLK3 PLK4 PLXNB2 PML PMM1 POLA2 POLE POLH POLQ POM121 PPM1D PPP1R15A PRC1 PRIM2 PRKAB1 PRMT2 PRMT5 PROCR PRP4K PTPN14 PTPRE PTTG1 PURA RAB40C RACGAP1 RACK1 RAD21 RAD23B RAD51C RAD54L RAD9A RALGDS RAP2B RASAL2 RB1 RBL1 RBM14 RCHY1 RETSAT RGS16 RHBDF2 RNF19B RPA2 RPL18 RPL36 RPS12 RPS27L RPS6KA5 RRAD RRP8 RXRA S100A10 S100A4 SAP30 SAT1 SDC1 SEC61A1 SERPINB5 SERTAD3 SESN1 SFN SFPQ SLC12A2 SLC19A2 SLC35D1 SLC38A1 SLC3A2 SLC7A1 SLC7A11 SLC7A5 SMAD3 SMARCC1 SMC1A SMC2 SMC4 SNRPD1 SOCS1 SP1 SPHK1 SQLE SRSF1 SRSF10 SRSF2 SS18 ST14 STAG1 STEAP3 STIL STMN1 STOM SUV39H1 SYNCRIP TACC3 TAP1 TAX1BP3 TCHH TCN2 TENT4A TFDP1 TGFA TGFB1 TLE3 TM4SF1 TM7SF3 TMPO TNFSF9 TNNI1 TNPO2 TOB1 TOP1 TOP2A TP53 TP63 TPD52L1 TPRKB TPX2 TRA2B TRAF4 TRAFD1 TRAIP TRIAP1 TRIB3 TROAP TSC22D1 TSPYL2 TTK TXNIP UBE2C UBE2S UCK2 UPF1 UPP1 VAMP8 VDR VWA5A WRAP73 WRN WWP1 XPC XPO1 YTHDC1 ZBTB16 ZFP36L1 ZMAT3 ZNF365

Column: 41598_2025_1472_MOESM4_ESM.docx-0-Genes
Genes (20): CDC25A CHAF1A CKS2 E2F2 EFNA5 EGF ESPL1 EWSR1 EZH2 FANCC ILF3 INCENP ITGB4 KIF11 KIF15 LMNB1 MARCKS MCM2 MCM3 NOTCH2

Column: 41598_2025_1472_MOESM4_ESM.docx-0-Genes_1
Genes (19): AEN AK1 ATF3 CD82 F2R GLS2 IRAK1 MKNK2 NUP50 PIDD1 POLQ RAD54L RBM14 SLC7A1 SMC1A SP1 STIL TNPO2 UCK2
